Source: Rummagene, which extracts columns of genes from supplementary tables. Genes are given as human symbols even where the study used another organism, and not in the table's order.

Genes (7): CD4, CD19, CD8A, NCAM1, CD14, FUT4, GYPA
Column: 42003_2019_456_MOESM5_ESM.xls-Sheet1-Unnamed_1
Caption: three k-mers (ACCCGTAGAACCGACCTTGC, CCCCAGGTGTGATTCTGATA, AGTGCATGACAGAACTTGGG) that could distinguish the groups with 0.96 accuracy (Fig. **2**)  Supplementary data 2

Paper: PMC6586863
